Source: Rummagene, which extracts columns of genes from supplementary tables. Genes are given as human symbols even where the study used another organism, and not in the table's order.

Genes (6): PTGS2, NR4A1, RUNX2, BGLAP, TNFSF11, TNFRSF11B
Column: Table1.docx-0-Gene_Symbol

Paper: PMC12623368
